Gene lists read by software from the paper's tables and supplementary files (Rummagene). Names were converted to human gene symbols, whatever the organism studied; row order is not kept.

Genes (6): NT5E GAPDH ITGB1 CD44 THY1 PROM1
Column: SCI2020-8403192.nxml--Gene
Caption: cycles. All results were normalized to GAPDH mRNA. The primers used are given in **Table 1**  Primer sequences specific to the target genesCD133Antisensec-kitCD29CD44CD73CD90CD105GAPDH

Paper: PMC7298345
